Paper: PMC7912896
Gene lists read by software from the paper's tables and supplementary files (Rummagene). Names were converted to human gene symbols, whatever the organism studied; row order is not kept.

Column: 12902_2021_Article_687.nxml--Gene_Symbol
Caption: the microarray findings, QPCR was used to measure the mRNA expression of FBXW5 and SIRT**2**  Correlation between the gene expression of SIRT2, FBXW5 and CPT1B analyzed with quantitative PCR (QPCR) with the QPCR expression values of SIRT2, FBXW5, CPT1B, key genes involved in transport and mitochondrial uptake and oxidation of fatty acids in skeletal muscle (FABP3 and MLYCD) and genes with central roles in regulating mitochondrial biogenesis and oxidative phosphorylation in muscle (PPARGC1A and ESRRA). Significant correlation was determined using Spearman’s rank correlation coefficient testSIRT2PnFBXW5CPT1BFABP3MLYCDPPARGC1AESRRA
Genes (10): ARFGAP2, C16orf86, CPT1B, FBXW5, LEO1, RAB11FIP5, SIRT2, UCKL1, UTP6, ZNF613

Column: 12902_2021_Article_687.nxml--Unnamed_0
Genes (8): CPT1B, ESRRA, FABP3, FBXW5, MLYCD, OCA2, PPARGC1A, SIRT2

Column: 12902_2021_687_MOESM1_ESM.docx-0-Gene_Symbol
Caption: to insulin sensitivity in skeletal muscle, we studied 39 non-diabetic men from Malmö, Sweden [**1**]  Additional file 1: Supplementary Table S1. Clinical and biochemical characteristics of male subjects from study A. Supplementary Table S2. Clinical and biochemical characteristics of male subjects from study B. Supplementary Table S3. Genes of which expression levels in skeletal muscle were positively correlated with insulin sensitivity (1/HOMA-IR) in study A. Supplementary Table S4. Genes of which expression levels in skeletal muscle were inversely correlated with insulin sensitivity (1/HOMA-IR) in study A. Supplementary Table S5. Significantly enriched Gene Ontology (GO) categories in the 70 genes whose expression level in skeletal muscle positively correlated with insulin sensitivity in Study A, analyzed with the WEB-based GEne SeT AnaLysis Toolkit (WebGestalt). Supplementary Table S6. Significantly enriched Wikipathways, in the 70 genes whose expression level in skeletal muscle positively correlated with insulin sensitivity in Study A, analyzed with the WEB-based GEne SeT AnaLysis Toolkit (WebGestalt). Supplementary Table S7. Significantly enriched Gene Ontology (GO) categories in the 110 genes whose expression level in skeletal muscle was inversely correlated with insulin sensitivity in Study A, analyzed with the WEB-based GEne SeT AnaLysis Toolkit (WebGestalt)
Genes (70): AKT1S1, ARFGAP2, ARID1A, ATG13, ATOH8, ATP6V0C, C16orf86, CALCOCO1, CAMK2A, CASKIN2, CDC34, CHMP6, CIZ1, CPT1B, DENND4B, DIP2C, DNAJB1, DUSP14, DVL1, FANCC, FBXW5, FCGRT, FRS3, FXYD1, GET4, HIGD2A, HMOX1, HRC, JUND, KCNC4, KIF1C, MEF2D, MPST, MRPL52, OBSCN, PAIP2B, PITX3, PLEC, PLPP7, PNPLA2, POU6F2, RAB11FIP5, RALGDS, RGL2, SBF1, SCGB1D2, SGCA, SIRT2, SLC27A1, SOX13, SPEN, SQSTM1, STRN4, SUGP1, SUPT5H, TBC1D14, TFEB, TMEM94, TSC2, UBALD2, UBE2R2, UCKL1, UCP2, ULK1, UNKL, USF2, WDTC1, YPEL3, ZCCHC3, ZNF503

Column: 12902_2021_687_MOESM1_ESM.docx-1-Gene_Symbol
Genes (109): ABITRAM, ADH5, AGO3, AP3M1, APC, ARHGAP18, ARLN, ATP6V0E1, BUD31, C7orf25, CAPRIN2, CCPG1, CGGBP1, CINP, CKAP2, COL1A1, COL1A2, COL3A1, COPB2, COX11, CTPS1, CYBRD1, DDX50, DERA, DLK1, DYNC1LI1, EIF2S2, ENPP4, ENPP5, FAHD1, FERMT2, FSTL1, FYTTD1, GASK1B, GBE1, GTF2E1, HS3ST5, HSD17B12, IDH1, INTS2, JMJD1C, KDELR3, KIAA0408, KIAA0586, KIF21A, KPNA5, L3HYPDH, LAMA4, LAP3, LEO1, LRRFIP2, LRRTM4, LZIC, MCTS1, MFSD1, MRI1, MRPL27, MRPL42, MTERF1, MYL6, NAE1, NDUFC2, NID2, NUDCD1, OAZ1, OSBPL11, P4HA2, PHF10, PMEPA1, POLB, PSMA1, PSMD6, PTRHD1, QDPR, RABGGTB, RANBP2, RAP1A, RBX1, RNF141, RRP15, S100A8, SACS, SAMD9L, SH3GLB1, SLIT2, SNX21, SPARC, SPTSSA, STK38, STK39, TAF2, TAF9, TDP2, TIMM8B, TMEM100, TMEM128, TMEM165, TRIM44, TRIP4, TUBA1A, UBE2F, UBE2V2, UCHL5, UFM1, UTP6, VPS13C, VPS33B, XK, ZNF613
